Paper: PMC10825421
Source: Rummagene, which extracts columns of genes from supplementary tables. Genes are given as human symbols even where the study used another organism, and not in the table's order.

Column: main.nxml-Table_5-ElementP_i
Genes (19): RPS15 RPS17 RPS19 PSMD1 HTR1E RPS28 FAU RPS5 RPS20 RPS21 RPS13 RPS23 RPS16 RPS25 RPS29 RPS27 RPS18 RPS24 RPS26
